Paper: PMC11937198
Gene lists read by software from the paper's tables and supplementary files (Rummagene). Names were converted to human gene symbols, whatever the organism studied; row order is not kept.

Column: 10142_2025_Article_1581.nxml-Table_3-Gene
Genes (20): APOC1, APOE, BCL3, CDH13, CNTN5, CSMD1, FAM53B, GPC5, LHPP, LRP1B, MACROD2, NECTIN2, PTPRD, RBFOX1, RORA, TENM3, TIAM2, TMEM132D, TOMM40, WWOX

Column: 10142_2025_1581_MOESM2_ESM.xlsx-Supplementary_Table_1-Unnamed_2
Genes (66): ABCA1, ABCA7, ACE, ADAM17, ADAMTS1, ANK3, ANKH, APH1B, APP, BCKDK, BIN1, BLNK, CASS4, CD2AP, CLNK, CLU, COX7C, CR1, CTSB, CTSH, EED, EPDR1, EPHA1, FERMT2, FOXF1, GRN, HLA-DQA1, HS3ST5, ICA1, IDUA, IL34, INPP5D, LILRB2, MAF, MAPT, MINDY2, MME, MS4A4A, MYO15A, PLCG2, PLEKHA1, PRDM7, PRKD3, PTK2B, RASGEF1C, RBCK1, RHOH, SCIMP, SEC61G, SHARPIN, SIGLEC11, SLC24A4, SLC2A4RG, SNX1, SORL1, SPDYE3, SPI1, SPPL2A, TMEM106B, TNIP1, TPCN1, TSPAN14, TSPOAP1, UMAD1, UNC5CL, USP6NL

Column: 10142_2025_1581_MOESM2_ESM.xlsx-Supplementary_Table_10-Unnamed_2
Genes (451): ABCB9, ABLIM2, ACAT1, ACTMAP, ADCY2, AJAP1, AK5, AKIRIN1, ANAPC4, ANGPT2, ANKRD13C, ANKRD22, ANO4, ANTXR2, AP3B1, APBB2, APOC1, APOE, ARHGAP21, ARHGEF17, ARHGEF26, ARHGEF3, ARID3A, ASIC2, ASPH, ASTN1, ASTN2, ATF5, ATG16L1, ATP6V1E2, ATP9A, BACE2, BANF2, BCAR3, BCL2, BCL2L1, BCL3, BIRC2, BNC2, BPTF, BRINP2, BSX, C12orf42, C16orf95, C19orf25, C5orf58, CACNA1A, CACNA1D, CACNA1H, CACNA2D1, CACNA2D3, CACNG3, CAMK1D, CARS1, CCDC152, CCDC83, CCDC92, CCNB2, CCNG2, CCSER1, CD3E, CDH13, CDH18, CDH23, CDH4, CELF4, CHD3, CHD5, CHERP, CHL1, CHST1, CHST11, CKAP4, CLDN10, CLDN16, CLIP1, CLK4, CLNK, CLYBL, CMIP, CNDP1, CNTN4, CNTN5, CNTNAP2, CNTROB, COL12A1, COL22A1, COL27A1, COL5A2, COL6A5, COMMD1, COQ2, COQ6, COQ8B, CPLX2, CRMP1, CRTAC1, CSMD1, CSRNP2, CTNNA1, CTNNA2, CTNNA3, CTNND2, CUBN, CWC27, CXCR4, DAB1, DAD1, DEFA4, DGCR6, DGKB, DKK4, DLC1, DLG2, DLGAP1, DMRT1, DNAH14, DNAH17, DNAJB6, DNAJC18, DPP6, DPYD, DSCAM, DUSP16, DYNC1I1, DYRK3, EBF3, EEA1, ELMO1, EML2, ENTPD5, EPAS1, EPHA3, ERG, ESR1, ESYT1, EVC, EXTL3, F13A1, FAM171A1, FAM171A2, FAM220A, FAM53B, FBXL16, FHIT, FKBP3, FLCN, FMN1, FMO1, FRA10AC1, FRAS1, FREM1, FREM2, FRMD4B, FRMD6, FTO, GABBR2, GABRB3, GALK1, GALNT8, GALNT9, GARIN1B, GAS7, GID8, GLIS3, GMDS, GPC5, GPC6, GRAP2, GRID2, GRIK4, GRIP1, GRTP1, GSG1L, GUCA1A, H3-3B, HAL, HK1, HMCN2, HMGB1, HMGCS2, HPR, HRH3, HS3ST5, HSD17B12, HSPA2, HTR2A, HYDIN, ICA1, IFT20, IFT46, IL4I1, IL5RA, INPP5D, IQSEC1, ITGA6, ITPKC, JAZF1, KBTBD8, KCNA6, KCNAB3, KCNH7, KCNK2, KCNMA1, KCNMB2, KCNQ3, KCNS3, KDM2B, KDM4C, KDM6B, KIF26B, KIRREL3, KLHL14, KNTC1, KRT25, KRT26, KRT27, KSR2, LAMA1, LAMA2, LARP4B, LEMD1, LEMD2, LEMD3, LHFPL6, LHPP, LIPI, LRP1B, LRRFIP1, LSAMP, LUZP2, LYPD6, MACROD2, MAGI1, MAGI2, MAK, MAPKAPK2, MC2R, MCPH1, MEP1B, MGAT4C, MGAT5, MGST1, MGST2, MMP14, MMP16, MMP26, MOV10, MPHOSPH9, MPRIP, MSI2, MTOR, MTUS1, MTUS2, MYO1D, MYO1E, NALF1, NAV2, NBAS, NCOR2, NDUFS5, NECTIN2, NEK7, NELL1, NEXN, NFIB, NKAIN2, NKAIN3, NKX6-1, NLGN1, NPAS3, NPSR1, NR4A3, NRG3, NT5M, NUMBL, NUP133, NUP62, NXN, NXPH1, OPCML, OR10G3, ORC3, OSBPL1A, OXSR1, P2RY6, PAAF1, PADI1, PADI4, PALLD, PAPPA, PAPSS2, PCDH7, PCDHA1, PCDHA11, PCDHA12, PCDHA13, PCSK4, PCSK5, PCSK6, PCYT1A, PDE10A, PDE1C, PDIA6, PDZD2, PEBP4, PHLDB2, PLA2G4A, PLB1, PLCD1, PLCH2, PLCXD2, PLD5, PLEKHB2, PLEKHG1, PLEKHG7, PLEKHH1, PMEL, POLB, PPP2R5E, PRB3, PRDM10, PRKCD, PRPSAP1, PRTN3, PTGES3, PTPRB, PTPRD, PTPRE, PTPRF, PTPRN2, PTPRS, QSOX1, RAB31, RAD51B, RANBP6, RAP1GAP2, RASGEF1B, RASGRF2, RAVER2, RBFOX1, RBFOX3, RBM19, RBM47, RELN, RGS6, RIMKLB, RIN2, RIN3, RMND5A, RNF111, RNF138, RNF144B, RNF6, ROBO2, RORA, RSU1, RUNX1, RYR3, SASS6, SCAF11, SCARA3, SCN5A, SCN8A, SEMA6D, SERTAD2, SGCZ, SGK1, SGPP2, SHANK2, SHISA9, SIRPG, SLC17A9, SLC25A26, SLC2A13, SLC30A9, SLC35A3, SLC61A1, SLC6A18, SLC6A19, SLCO2B1, SLIT3, SMARCA2, SMIM15, SMIM8, SORBS2, SORCS2, SPATA13, SPRR2G, SRL, ST6GAL1, STK32B, SYNPR, SYT17, TACC2, TBC1D16, TBC1D5, TCEA2, TECRL, TENM2, TENM3, TIAM1, TIAM2, TM9SF2, TMEM132C, TMEM132D, TMEM14B, TMEM229B, TMEM231, TMEM74, TMEM88, TMTC1, TNS3, TOMM40, TONSL, TPD52, TPRG1, TRANK1, TRAPPC11, TRIM42, TRIM71, TSPAN14, TTLL11, TXNL4B, UBASH3A, UCHL3, UNC5C, UROC1, VAC14, VIT, WDR18, WDR49, WSCD1, WWOX, XYLT1, ZBTB1, ZCCHC4, ZDHHC17, ZDHHC19, ZFR2, ZNF107, ZNF365, ZNF385D, ZNF536, ZNF664, ZNF726, ZNF747, ZNF768, ZNF774, ZNF777, ZNF804B

Column: 10142_2025_1581_MOESM2_ESM.xlsx-Supplementary_Table_10-Unnamed_3
Genes (455): ABCB9, ABLIM2, ACAT1, ACTMAP, ADCY2, AJAP1, AK5, AKIRIN1, ANAPC4, ANGPT2, ANKRD13C, ANKRD22, ANO4, ANTXR2, AP3B1, APBB2, APOC1, APOE, ARHGAP21, ARHGEF17, ARHGEF26, ARHGEF3, ARID3A, ASIC2, ASPH, ASTN1, ASTN2, ATF5, ATG16L1, ATP6V1E2, ATP9A, BACE2, BANF2, BCAR3, BCL2, BCL2L1, BCL3, BIRC2, BNC2, BPTF, BRINP2, BSX, C12orf42, C16orf95, C19orf25, C5orf58, CACNA1A, CACNA1D, CACNA1H, CACNA2D1, CACNA2D3, CACNG3, CAMK1D, CARS1, CCDC152, CCDC83, CCDC92, CCNB2, CCNG2, CCSER1, CD3E, CDH13, CDH18, CDH23, CDH4, CELF4, CHD3, CHD5, CHERP, CHL1, CHST1, CHST11, CKAP4, CLDN10, CLDN16, CLIP1, CLK4, CLNK, CLYBL, CMIP, CNDP1, CNTN4, CNTN5, CNTNAP2, CNTROB, COL12A1, COL22A1, COL27A1, COL5A2, COL6A5, COMMD1, COQ2, COQ6, COQ8B, CPLX2, CRMP1, CRTAC1, CSMD1, CSRNP2, CTNNA1, CTNNA2, CTNNA3, CTNND2, CUBN, CWC27, CXCR4, DAB1, DAD1, DEFA4, DGCR6, DGKB, DKK4, DLC1, DLG2, DLGAP1, DMRT1, DNAH14, DNAH17, DNAJB6, DNAJC18, DPP6, DPYD, DSCAM, DUSP16, DYNC1I1, DYRK3, EBF3, EEA1, ELMO1, EML2, ENTPD5, EPAS1, EPHA3, ERG, ESR1, ESYT1, EVC, EXTL3, F13A1, FAM171A1, FAM171A2, FAM220A, FAM53B, FBXL16, FHIT, FKBP3, FLCN, FMN1, FMO1, FRA10AC1, FRAS1, FREM1, FREM2, FRMD4B, FRMD6, FTO, GABBR2, GABRB3, GALK1, GALNT8, GALNT9, GARIN1B, GAS7, GID8, GLIS3, GMDS, GPC5, GPC6, GPR75-ASB3, GRAP2, GRID2, GRIK4, GRIP1, GRTP1, GSG1L, GUCA1A, H3-3B, HAL, HK1, HMCN2, HMGB1, HMGCS2, HNF1B, HPR, HRH3, HS3ST5, HSD17B12, HSPA2, HTR2A, HYDIN, ICA1, IFT20, IFT46, IL4I1, IL5RA, INPP5D, IQSEC1, ITGA6, ITPKC, JAZF1, KBTBD8, KCNA6, KCNAB3, KCNH7, KCNK2, KCNMA1, KCNMB2, KCNQ3, KCNS3, KDM2B, KDM4C, KDM6B, KIF26B, KIRREL3, KLHL14, KNTC1, KRT25, KRT26, KRT27, KSR2, LAMA1, LAMA2, LARP4B, LEMD1, LEMD2, LEMD3, LHFPL6, LHPP, LIPI, LRP1B, LRRFIP1, LSAMP, LUZP2, LYPD6, MACROD2, MAGI1, MAGI2, MAK, MAPKAPK2, MC2R, MCPH1, MEP1B, MGAT4C, MGAT5, MGST1, MGST2, MMP14, MMP16, MMP26, MOV10, MPHOSPH9, MPRIP, MSI2, MTOR, MTUS1, MTUS2, MYO1D, MYO1E, NALF1, NAV2, NBAS, NCOR2, NDUFS5, NECTIN2, NEK7, NELL1, NEXN, NFIB, NKAIN2, NKAIN3, NKX6-1, NLGN1, NPAS3, NPSR1, NR4A3, NRG3, NT5M, NUMBL, NUP133, NUP62, NXN, NXPH1, OPCML, OR10G3, ORC3, OSBPL1A, OXSR1, P2RY6, PAAF1, PADI1, PADI4, PALLD, PAPPA, PAPSS2, PCDH7, PCDHA1, PCDHA11, PCDHA12, PCDHA13, PCSK4, PCSK5, PCSK6, PCYT1A, PDE10A, PDE1C, PDIA6, PDZD2, PEBP4, PHLDB2, PLA2G4A, PLB1, PLCD1, PLCH2, PLCXD2, PLD5, PLEKHB2, PLEKHG1, PLEKHG7, PLEKHH1, PMEL, POLB, PPP2R5E, PRB3, PRDM10, PRKCD, PRPSAP1, PRTN3, PTGES3, PTPRB, PTPRD, PTPRE, PTPRF, PTPRN2, PTPRS, QSOX1, RAB31, RAD51B, RANBP6, RAP1GAP2, RASGEF1B, RASGRF2, RAVER2, RBFOX1, RBFOX3, RBM19, RBM47, RELN, RGS6, RIMKLB, RIN2, RIN3, RMND5A, RNF111, RNF138, RNF144B, RNF6, ROBO2, RORA, RSU1, RUNX1, RYR3, SASS6, SCAF11, SCARA3, SCN5A, SCN8A, SEMA6D, SERTAD2, SGCZ, SGK1, SGPP2, SHANK2, SHISA9, SIRPG, SLC17A9, SLC25A26, SLC2A13, SLC30A9, SLC35A3, SLC61A1, SLC6A18, SLC6A19, SLCO2B1, SLIT3, SMARCA2, SMIM15, SMIM8, SORBS2, SORCS2, SPATA13, SPRR2G, SRL, ST6GAL1, STK32B, SYNPR, SYT17, TACC2, TBC1D16, TBC1D5, TCEA2, TECRL, TENM2, TENM3, TIAM1, TIAM2, TM9SF2, TMEM132C, TMEM132D, TMEM14B, TMEM229B, TMEM231, TMEM74, TMEM88, TMTC1, TNS3, TOMM40, TONSL, TPD52, TPRG1, TRANK1, TRAPPC11, TRIM42, TRIM71, TSPAN14, TTLL11, TUBGCP5, TXNL4B, UBASH3A, UCHL3, UNC5C, UROC1, VAC14, VIT, WDR18, WDR49, WSCD1, WWOX, XYLT1, ZBTB1, ZCCHC4, ZDHHC17, ZDHHC19, ZFR2, ZNF107, ZNF365, ZNF385D, ZNF488, ZNF536, ZNF664, ZNF726, ZNF747, ZNF768, ZNF774, ZNF777, ZNF804B

Column: 10142_2025_1581_MOESM2_ESM.xlsx-Supplementary_Table_12-Unnamed_2
Genes (457): A4GALT, AAR2, ABAT, ABCA7, ABCC8, ABR, ABTB2, ACCS, ACE, ACOX2, ADAMTS2, ADARB2, ADGRL2, ADRA2A, AFAP1, AGAP1, AGPS, AJAP1, AK4, AKAP12, AMER3, ANGPT2, APBA2, APH1B, APOC1, APOC2, APOC4, APOE, APOL3, APOL4, APPBP2, AQP7, ARHGAP18, ARHGAP22, ARHGEF10, ASIC2, ASTN1, ATL1, ATP1B1, ATP6V1G3, ATP8B1, ATXN7L3, AUTS2, BAIAP2, BCAM, BCL3, BEST3, BFSP1, BHMT2, BIN1, BMP3, BMP6, BNIP3L, C16orf95, C1S, CA2, CACNA1B, CACNA1C, CACNA2D1, CACNA2D3, CACNB4, CAMK1D, CAMK4, CARHSP1, CASZ1, CBFB, CBLC, CCDC126, CCDC59, CCDC63, CCDC83, CCND3, CCR4, CCR9, CD55, CDC123, CDH4, CEACAM16, CEACAM19, CELF3, CENPL, CEP89, CEPT1, CES4A, CHDH, CHIT1, CHRNA1, CIPC, CLASRP, CLMB, CLPTM1, CLPX, CLU, CNGB1, CNN2, COBL, COL23A1, COL25A1, CPNE4, CPVL, CPXM2, CR1, CR2, CREB5, CRTC1, CSMD1, CTBP2, CTCF, CTIF, CTNNA2, CTNNBL1, CUBN, CXCR6, DDAH1, DDI1, DLC1, DLG2, DMRT1, DOK6, DPH7, DPYD, DSP, DYSF, E2F4, EBF1, EBF4, EHMT1, EIF6, ELMO1, ELMO3, EML6, EPHA1, ERCC2, ERI1, ETV6, EXT2, F5, F7, FAM13A, FAM43A, FANCM, FARS2, FAXDC2, FBXL7, FERMT2, FGF14, FHIT, FKBP15, FLT4, FMN1, FMO3, FOXN3, FOXP2, FRMPD2, FSTL5, FTO, FYCO1, GABBR1, GADL1, GAS7, GDF5, GGA2, GINS2, GJC3, GNG13, GNPNAT1, GOLGA3, GPAT2, GPC5, GPX4, GRB14, GRIN3B, GRINA, GRIP1, GRM8, GTF3C1, GZMM, H3-3A, HHAT, HINT3, HK1, HOXA11, HOXA7, HOXB2, HS3ST2, HSDL2, HTRA1, ID4, IGF1R, IGF2BP2, IGSF23, IL12RB2, IL17F, IL17RB, IL34, IL6, INPP5D, INSIG1, INTS13, IQSEC1, IRS2, ISLR, ITPR3, KATNB1, KCNJ1, KCNN1, KCNQ3, KIAA1958, KLF12, KLHL20, KRT6A, KSR2, LACC1, LARGE1, LARP1, LHPP, LHX8, LIMCH1, LMF2, LRBA, LRP1B, LRRK2, LTV1, LYPD6B, LYPLAL1, LYSMD4, LZTFL1, MACROD2, MANSC4, MAP3K12, MAP3K13, MAPK8, MARCHF1, MARK4, MCPH1, ME3, MIS18BP1, MMP1, MMP16, MMRN1, MR1, MREG, MRPL37, MRPL50, MRPS35, MSI2, MSLN, MT1H, MTSS1, MVB12B, MYH11, MYO16, MYOM1, NDUFA10, NDUFAF6, NECTIN2, NEK8, NEMF, NFATC3, NGEF, NGFR, NIPAL2, NKAIN2, NKPD1, NLRC5, NOL3, NPAS3, NPY1R, NSMF, NUDT9, NUF2, NUMBL, NWD1, NXNL1, OR1L4, OR2AE1, OR52I1, OTOS, PAPOLG, PARP10, PCSK5, PCSK6, PDCD2, PDE11A, PDE2A, PDE3B, PDE9A, PDZD2, PECR, PEX13, PFDN6, PGR, PICALM, PIGB, PLAGL1, PLD5, PLEC, PLEKHA1, PLEKHH3, PLK5, PPARGC1A, PPIF, PPP1R13L, PPP1R37, PPP3CA, PRDM16, PRKAG2, PRKCQ, PRKD1, PRKG2, PROCA1, PRSS27, PSG2, PSMB1, PSMC6, PTPRD, PTPRG, PTTG1IP, PUS10, PVR, PYGL, RAB29, RAD21, RAD51B, RAP1GAP, RASD1, RBFOX1, RBFOX3, RBM47, RCSD1, RDH13, REL, RELB, RGL2, RGS5, RIN3, RNF111, RNF144B, RNF26, RNF34, ROBO2, RORA, RORB, ROS1, RPL19, RPL31, RUNX1T1, RYR2, RYR3, SASH1, SCUBE2, SDE2, SEC16B, SEMA3D, SEPTIN9, SERBP1, SETD7, SFSWAP, SGCZ, SLC11A1, SLC24A4, SLC25A46, SLC25A48, SLC26A2, SLC45A3, SLC7A9, SLFN14, SLIT2, SLIT3, SLTM, SMIM21, SNCA, SORL1, SPIRE1, SPOCK3, SPTBN1, ST3GAL1, ST6GALNAC3, STATH, STRA6, STYX, SUMO3, SUPT5H, SUPT6H, SV2C, SVIL, SVOPL, SYN3, SYNE1, TAF6L, TAFA2, TASP1, TBC1D1, TBC1D14, TBC1D2B, TBP, TCF7L2, TENM4, TEX36, TFEC, THRB, TIAM2, TM2D1, TMEFF2, TMEM132D, TMEM158, TMEM200B, TMEM223, TMEM232, TMEM9B, TMOD1, TOMM40, TOP2A, TOX, TP53INP1, TPRG1, TRAPPC6A, TRIM4, TRMT11, TRPM3, TSPAN19, TSPAN3, TSTD2, TTC14, TTLL11, TUBG1, TUBG2, TXNDC2, UBAP1L, UGT1A1, UGT1A10, UGT1A4, UGT1A6, UGT1A7, UGT1A9, UNC13A, UPK3B, VAV1, VAX2, VRK2, WDR4, WWOX, XRCC5, ZBTB20, ZC2HC1B, ZCCHC4, ZCCHC7, ZDHHC1, ZEB2, ZFAT, ZNF121, ZNF225, ZNF286A, ZNF426, ZNF730, ZNF765, ZNF813

Column: 10142_2025_1581_MOESM2_ESM.xlsx-Supplementary_Table_12-Unnamed_3
Genes (463): A4GALT, AAR2, ABAT, ABCA7, ABCC8, ABR, ABTB2, ACCS, ACE, ACOX2, ADAMTS2, ADARB2, ADGRL2, ADRA2A, AFAP1, AGAP1, AGPS, AJAP1, AK4, AKAP12, AMER3, ANGPT2, APBA2, APH1B, APOC1, APOC2, APOC4, APOE, APOL3, APOL4, APPBP2, AQP7, ARHGAP18, ARHGAP22, ARHGEF10, ASIC2, ASTN1, ATL1, ATP1B1, ATP6V1G3, ATP8B1, ATXN7L3, AUTS2, BAIAP2, BCAM, BCL3, BEST3, BFSP1, BHMT2, BIN1, BMP3, BMP6, BNIP3L, C16orf95, C1S, CA2, CACNA1B, CACNA1C, CACNA2D1, CACNA2D3, CACNB4, CAMK1D, CAMK4, CARHSP1, CASZ1, CBFB, CBLC, CCDC126, CCDC59, CCDC63, CCDC83, CCND3, CCR4, CCR9, CD55, CDC123, CDH4, CEACAM16, CEACAM19, CELF3, CENPL, CEP89, CEPT1, CES4A, CHDH, CHIT1, CHRNA1, CIPC, CLASRP, CLMB, CLPTM1, CLPX, CLU, CNGB1, CNN2, COBL, COL23A1, COL25A1, CPNE4, CPVL, CPXM2, CR1, CR2, CREB5, CRTC1, CSMD1, CTBP2, CTCF, CTIF, CTNNA2, CTNNBL1, CUBN, CXCR6, DDAH1, DDI1, DLC1, DLG2, DMRT1, DOK6, DPH7, DPYD, DSP, DYSF, E2F4, EBF1, EBF4, EHMT1, EIF6, ELMO1, ELMO3, EML6, EPHA1, ERCC2, ERI1, ETV6, EXT2, F5, F7, FAM13A, FAM43A, FANCM, FARS2, FAXDC2, FBXL7, FERMT2, FGF14, FHIT, FKBP15, FLT4, FMN1, FMO3, FOXN3, FOXP2, FRMPD2, FSTL5, FTO, FYCO1, GABBR1, GADL1, GAS7, GDF5, GGA2, GINS2, GJC3, GNG13, GNPNAT1, GOLGA3, GPAT2, GPC5, GPX4, GRB14, GRIN3B, GRINA, GRIP1, GRM8, GTF3C1, GZMM, H3-3A, H3-3B, H4C2, HHAT, HINT3, HK1, HOXA11, HOXA7, HOXB2, HS3ST2, HSDL2, HTRA1, ID4, IGF1R, IGF2BP2, IGSF23, IL12RB2, IL17F, IL17RB, IL34, IL6, INPP5D, INSIG1, INTS13, IQSEC1, IRS2, ISLR, ITPR3, KATNB1, KCNJ1, KCNN1, KCNQ3, KIAA1958, KLF12, KLHL20, KRT6A, KSR2, LACC1, LARGE1, LARP1, LHPP, LHX8, LIMCH1, LMF2, LRBA, LRP1B, LRRK2, LTV1, LYPD6B, LYPLAL1, LYSMD4, LZTFL1, MACROD2, MANSC4, MAP3K12, MAP3K13, MAPK8, MARCHF1, MARK4, MCPH1, ME3, MIS18BP1, MMP1, MMP16, MMRN1, MR1, MREG, MRPL37, MRPL50, MRPS35, MSI2, MSLN, MT1H, MTSS1, MVB12B, MYH11, MYO16, MYOM1, NDUFA10, NDUFAF6, NECTIN2, NEK8, NEMF, NFATC3, NGEF, NGFR, NIPAL2, NKAIN2, NKPD1, NLRC5, NOL3, NPAS3, NPY1R, NSMF, NUDT9, NUF2, NUMBL, NWD1, NXNL1, OR1L4, OR2AE1, OR52I1, OR6Q1, OTOS, PAPOLG, PARP10, PCSK5, PCSK6, PDCD2, PDE11A, PDE2A, PDE3B, PDE9A, PDZD2, PECR, PEX13, PFDN6, PGR, PICALM, PIGB, PIP4K2B, PLAGL1, PLD5, PLEC, PLEKHA1, PLEKHH3, PLK5, PPARGC1A, PPIF, PPP1R13L, PPP1R37, PPP3CA, PRDM16, PRKAG2, PRKCQ, PRKD1, PRKG2, PROCA1, PRSS27, PSG2, PSMB1, PSMB3, PSMC6, PTPRD, PTPRG, PTTG1IP, PUS10, PVR, PYGL, RAB29, RAD21, RAD51B, RAP1GAP, RASD1, RBFOX1, RBFOX3, RBM47, RCSD1, RDH13, REL, RELB, RGL2, RGS5, RIN3, RNF111, RNF144B, RNF26, RNF34, ROBO2, RORA, RORB, ROS1, RPL19, RPL31, RUNX1T1, RYR2, RYR3, SASH1, SCUBE2, SDE2, SEC16B, SEMA3D, SEPTIN9, SERBP1, SETD7, SFSWAP, SGCZ, SLC11A1, SLC24A4, SLC25A46, SLC25A48, SLC26A2, SLC45A3, SLC7A9, SLFN14, SLIT2, SLIT3, SLTM, SMIM21, SNCA, SORL1, SPIRE1, SPOCK3, SPTBN1, ST3GAL1, ST6GALNAC3, STATH, STRA6, STYX, SUMO3, SUPT5H, SUPT6H, SV2C, SVIL, SVOPL, SYN3, SYNE1, TAF6L, TAFA2, TASP1, TBC1D1, TBC1D14, TBC1D2B, TBP, TCF7L2, TENM4, TEX36, TFEC, THRB, TIAM2, TM2D1, TMEFF2, TMEM132D, TMEM158, TMEM200B, TMEM223, TMEM232, TMEM9B, TMOD1, TOMM40, TOP2A, TOX, TP53INP1, TPRG1, TRAPPC6A, TRIM4, TRMT11, TRPM3, TSPAN19, TSPAN3, TSTD2, TTC14, TTLL11, TUBG1, TUBG2, TXNDC2, UBAP1L, UGT1A10, UGT1A4, UGT1A5, UGT1A6, UGT1A7, UGT1A8, UGT1A9, UNC13A, UPK3B, VAV1, VAX2, VRK2, WDR4, WWOX, XRCC5, ZBTB20, ZC2HC1B, ZCCHC4, ZCCHC7, ZDHHC1, ZEB2, ZFAT, ZNF121, ZNF225, ZNF286A, ZNF426, ZNF730, ZNF765, ZNF813

Column: 10142_2025_1581_MOESM2_ESM.xlsx-Supplementary_Table_15-Unnamed_2
Genes (5): APOE, ARPP21, PRKCA, TYW1, ZNF138

Column: 10142_2025_1581_MOESM2_ESM.xlsx-Supplementary_Table_19-Unnamed_8
Genes (12): CLDN20, FNDC3A, GAREM1, HSD17B12, KLHL14, MARCHF1, NIPBL, NPY1R, NPY5R, NUP155, TFB1M, TIAM2

Column: 10142_2025_1581_MOESM2_ESM.xlsx-Supplementary_Table_25-Unnamed_1
Genes (156): ADGRB1, ADGRB2, ADGRB3, ADGRL3, ADM, AIMP1, ANGPT2, B3GNT2, BAMBI, BMP6, BMPR2, BRSK2, BSG, CADM1, CADM3, CAMK2B, CAST, CCK, CDH11, CDH13, CNTN4, CNTN5, COL18A1, DAG1, DCC, DDR2, DLL1, DLL4, DNER, DNM1, DSCAML1, ECM1, EFNA2, EFNA3, EFNA5, EFNB1, EFNB2, EFNB3, EGFR, EMC10, EPHA10, EPHA4, EPHA5, EPHA6, EPHA7, EPHB1, EPHB2, EPHB3, ESAM, FGFR1, FGFR3, FLRT1, FLRT3, FN1, FSTL4, FZD1, FZD5, FZD8, FZD9, GFRA2, GRB2, HS6ST1, IL3RA, IL6ST, INSRR, ISLR2, JAG1, JAM3, KIRREL3, KIT, LIMD1, LRFN2, LRFN4, LRP8, LRRC4C, LRRN1, LRRTM2, LRTM2, MAPK6, MESD, MET, MFGE8, MICOS10-NBL1, MYDGF, NCAM1, NDRG4, NECTIN1, NEGR1, NEO1, NFASC, NGFR, NLGN1, NLGN2, NOG, NOTCH1, NOTCH3, NPTN, NRP1, NRXN1, NTNG1, NTRK2, NTRK3, OLFM1, OTULIN, PALMD, PCDH1, PCDH10, PCDH17, PCDH9, PCDHGA12, PDGFRA, PICK1, PLXDC1, PLXNA1, PLXNA4, PLXND1, PTPRD, PTPRJ, PTPRR, RGMA, ROBO1, ROBO2, ROBO4, ROR1, ROR2, RSPO3, RTN4R, RTN4RL1, S100A13, SCARF1, SEMA4D, SEMA6C, SEMA6D, SEPTIN11, SEZ6L, SLITRK1, SLITRK4, SLITRK5, SPOCK1, SYT4, TIE1, TMEM106B, TMIGD2, TNC, TNFRSF14, TNFRSF21, TPST2, TSG101, TYRO3, UNC5A, UNC5B, UNC5C, UNC5D, UST, VWC2, VWC2L

Column: 10142_2025_1581_MOESM2_ESM.xlsx-Supplementary_Table_26-Unnamed_1
Genes (35): ANGPT2, CACNA2D3, CADM1, CDH13, CHST1, CNDP1, CNTN3, CNTN4, CNTN5, CRADD, CSMD2, DKK4, EGFR, FKBP3, KIRREL3, LRFN2, MGAT5, NEGR1, NEO1, NLGN1, NRG3, OPCML, PCDH9, PDIA6, PTPRD, ROBO2, SEMA6D, SPOCK1, ST8SIA2, SYT4, TMEM132C, TMEM132D, UNC5C, VTI1A, XXYLT1

Column: 10142_2025_1581_MOESM2_ESM.xlsx-Supplementary_Table_27-Unnamed_1
Genes (23): ANGPT2, BMP6, CACNA2D3, CADM1, CHFR, CNTN5, DSCAML1, GOLM2, HSDL2, KIRREL3, MVK, NGFR, NRG3, NTM, OPCML, PLXDC2, PRSS27, PTPRD, ROBO2, TMCC3, TMEM132B, TMEM132D, UBL3

Column: 10142_2025_1581_MOESM2_ESM.xlsx-Supplementary_Table_29-Unnamed_1
Genes (24): ANGPT2, CADM1, CDH13, CNTN3, CNTN4, CNTN5, CSMD2, KIRREL3, LRFN2, MGAT5, NEGR1, NEO1, NLGN1, NRG3, OPCML, PCDH9, PTPRD, ROBO2, SEMA6D, SPOCK1, ST8SIA2, SYT4, TMEM132D, UNC5C

Column: 10142_2025_1581_MOESM2_ESM.xlsx-Supplementary_Table_31-Unnamed_1
Genes (14): ANGPT2, BMP6, CADM1, CNTN5, DSCAML1, KIRREL3, NGFR, NRG3, NTM, OPCML, PRSS27, PTPRD, ROBO2, TMEM132D
